Gene lists read by software from the paper's tables and supplementary files (Rummagene). Names were converted to human gene symbols, whatever the organism studied; row order is not kept.

Genes (1499): TPR, ADO, ACTC1, MTHFD2, GOLGA8B, SSH2, KANSL1L, GCLC, JADE3, RICTOR, IGF1, CAB39, KIAA1549L, LRP6, WDR44, SRP72, IL13RA1, SLC25A33, LIN28A, CHCHD4, NRARP, CASR, PRLR, SMG7, S100PBP, DTL, GIGYF2, VCF1, JAZF1, ASCC3, TNPO1, SUN2, HOXA11, MACIR, VANGL1, AP2A1, NRP1, TMEM170A, RNF220, MAP3K19, ANKRD28, NPTX1, ARID4B, LRRC58, LHX8, OSTM1, ZBTB21, FGF7, SLC6A6, ATP1A1, NPY2R, TMEM106B, SNRK, MIER3, CCDC178, PLCL1, DNAJA2, PGCKA1, IL33, NFIA, ATP11C, EGLN1, CSMD3, TCIM, GREM1, ZNF644, PIP4K2B, MPP2, STK39, MSR1, SLC26A2, MAP3K12, RALA, PPP2CB, DLGAP2, SEPTIN7, SIRT1, CFDP1, MAF, ZKSCAN1, PDCD10, SS18, VPS26B, ARHGAP28, XPO1, NT5E, MEAF6, PTGR2, ZBTB34, NAA25, SH3PXD2A, DPYSL2, TNRC6B, ZBTB10, B4GALT5, GARRE1, SAMD12, PDIK1L, PFKFB2, STK38L, NAPG, OXR1, RBM45, PPARGC1A, CCKBR, GUCY1A2, SMAP1, C1S, PPIL3, TRAK1, FEM1C, GLCCI1, HDAC9, ARMC1, SSR1, KLF7, CBLB, MAML1, TBC1D9, TIMP3, EDEM3, SPEN, LSS, KLHL20, EGR1, USP45, PCGF5, LRP8, CCNE2, HOOK1, WDR76, RO60, PIAS2, ARID1A, RRAD, LHX1, CEP19, TTBK1, VOPP1, FAP, SLC7A11, ST8SIA4, TMCC1, CCDC43, SLC35F1, PSMD10, CPED1, RHEBL1, CCDC80, ANKRD13C, RSL1D1, ADAMTS3, DEXI, RALB, CHD9, UBR5, SRSF10, P4HA1, ONECUT2, MCCC2, TENT5A, CUL2, TSN, MYO5C, PICALM, SLC7A10, FLRT3, ASH1L, CPEB4, MAP4K4, RAB2A, SYNPO2, STAC, SLC30A1, MCTP1, FAM110B, NSD2, SLC35A5, LCOR, TMEM170B, ZMYND8, YAF2, AZIN1, UBR3, ARMH3, MICOS10, TMEM131, HTR2C, CARF, ZDHHC17, CRKL, ATP8A1, FAM227A, CFL2, BRD8, LIMCH1, STXBP1, BCL11B, YOD1, ESCO1, PLA2G12A, GNAI1, FHIP2A, GNL3L, RB1, RCBTB1, YWHAZ, ETS1, PHACTR2, TUSC3, PTPN13, METAP2, HIVEP1, IRS1, PATZ1, RMDN1, CAMSAP2, LAMA4, PPID, NCAM1, JAK1, ZEB2, IRF4, RAVER2, PAK3, FKBP3, RNF122, SASS6, SH3GLB1, OTUD6B, SAMD8, INIP, EPHA4, ZNF217, ZDHHC3, KMT5B, CYTH1, MAP1B, GPRASP2, PAPOLB, JAKMIP2, TTLL7, HMGA2, TBL1XR1, EPAS1, FOXG1, ITGA1, KLF9, RFX2, CUL5, ADAM9, PRDM10, SGCB, CCSER2, MLXIP, GNA12, CA10, RRP15, TCEANC2, DDX6, JDP2, NUFIP1, KHDC4, CPSF6, SCAF11, SHTN1, JARID2, CREB1, PROSER1, STXBP5, DNAJC21, ERAP1, TMTC2, MKRN3, NSL1, ROBO1, LGI2, ELAPOR2, TMF1, DENR, ADRA1D, NAGPA, TBC1D23, RUBCNL, CD109, DLG5, YIPF6, SCN1A, RAB38, MTR, TRIM23, PIP4K2A, MBNL3, PSD3, SMG1, USP22, NAP1L3, ITSN1, NRXN3, HS2ST1, ARL6IP6, AVL9, CCDC71L, E2F3, GOLGA1, CAMK2D, EIF4E3, CSAD, LARGE1, CAND1, SH2B3, UBE3C, ATXN7L1, NFKB1, FAM43A, CADM2, NR6A1, CDKL2, SPCS3, SYT14, FGF5, LMBR1L, WDFY3, P4HA2, EYA1, ZCCHC10, RAB8B, DGKZ, MOSPD2, PTGER2, TMEFF1, RAD21, UBA6, SOX13, ZNF641, EAF1, KCNK10, KHDRBS2, HNRNPK, EIF2AK1, CSNK1E, IGSF6, BRD1, OSBPL8, ME1, TMEM121, TEAD1, TMEM178B, TLK2, CYRIA, GALNT3, PITPNM2, DBF4, CHL1, LSM14A, ATP10D, SOCS1, NR4A2, STX2, RASA1, TBC1D15, HLA-B, STRIP1, VCPIP1, ERGIC2, GOSR1, ERBB4, RBMX, PEX5L, VAPB, MAN1A2, PPTC7, MLLT10, USP6, YPEL2, ZCCHC2, ELOVL5, LONRF1, RNF141, DACH1, MFSD6, SEC22C, UBE2J1, C1GALT1, JPT2, SPRED1, SHOC2, KIAA0513, USP6NL, RREB1, JMY, RPRD1A, KDM3A, RBFOX1, PCLO, PLPP6, ABRAXAS2, NECAP1, GTF2H1, KLHL28, ARHGEF6, RPAP3, TAF5L, AFAP1L2, RSBN1L, ZBTB44, PPP3CA, HNRNPH2, NRG3, FOXJ3, ZCCHC14, GLI2, EEA1, PTPN3, CDC73, INO80D, PPP1R2, EP300, CNKSR3, MAPRE2, CLOCK, RBBP4, VGLL3, CNTLN, ZFC3H1, ROCK2, IKBIP, TWNK, USP1, CERT1, MBNL2, PTP4A1, ADAM12, EPG5, CNPY2, SOCS3, UTRN, PLPPR4, OTX2, STX16, SEC62, AFF4, SYNCRIP, MARCHF4, ZNF608, CCDC6, ANKRD44, FRZB, SLAMF1, ATMIN, WDR36, CUX1, MECOM, TRIM37, SPHKAP, DBT, RGS7BP, COCH, SOS1, TSLIG3A, NTRK2, PFN2, CDKN1B, LRRC17, CAV1, TWF1, NTRK3, GBP1, PHLDA1, FCRL5, SOS2, GK, ZFAND5, AGFG1, ARFGEF1, PCMTD2, RTCB, NAV3, GRB10, GJA1, RABGAP1L, SSR3, FBXL17, HS6ST2, MEF2C, GALNT2, PER2, TNKS, SLC16A6, WNK3, RAD23B, PPP1R18, PRKAA2, RASSF6, RALGPS2, BCL6, ZBTB38, CBX3, HOXA13, PRELID3B, TAOK1, ARHGAP26, ZNRF3, CEP170, CACNB4, STRN, GIGYF1, ST8SIA1, NR5A2, SBK1, RNF6, LRRC8D, AHCYL2, SULF2, ZNHIT6, RAB15, NLGN1, RAB31, KRAS, CAPN5, TBC1D10B, TPM3, NAALADL2, TFDP1, SNX18, RAB28, STAU1, CEP350, ZNF430, UCP3, SCP2, KLHL15, ABCC4, PTEN, POU4F1, TRAPPC8, PCNX1, TDG, NR3C1, SCN9A, CLEC2D, DLGAP4, PIK3R2, MARK1, TMED7, HOXB8, COL4A4, C6orf62, DESI2, SDAD1, CEP76, ATP6V1C1, GABPA, ADGRL2, ZCCHC24, TNRC6C, FAM13B, SEMA3E, SSBP2, B4GALT6, FOXP1, GRIA4, HOXB7, ANTXR2, SYT2, ADRA2A, DOCK7, TP53INP1, TULP4, WASL, CCNJL, C20orf202, HELZ, RFX7, GFM1, SLC38A7, UBN2, AGO1, ANKRD17, ANO4, GPCPD1, CHMP1B, CIT, PLAGL2, AMOTL2, BCL11A, RAP2C, CLXN, GFPT2, STIM2, BCCIP, E2F7, LMLN, SACS, SRGAP3, PPP1R9A, PIK3CD, IPCEF1, KLHL5, NFYA, NR2F2, TAX1BP1, SLC39A10, MOB1B, PNN, TSFM, MTX3, CCDC186, FKBP5, PRPF40A, ADAT2, SETD7, WIPF1, GSKIP, ATP2A2, MTAP, EDC3, FBXL20, MMD, PAPOLA, MYO5A, ZNF207, ELMOD2, KLHL9, NYAP2, SUZ12, BNIP3L, HOXA1, HMGN4, LIMD2, FAM133A, LRFN2, CELSR3, FOXP2, SH3GL3, MSANTD3-TMEFF1, ZDHHC20, USP47, PCDH17, RAB7A, SLC25A36, DDX3X, GK5, IFNAR2, MAT2A, TRIM67, TTPA, NXPE3, RAP2B, TVP23B, CPEB2, ADRB1, ZPBP2, PDCL, EPB41L4B, DNMT3A, BRD3, SP4, SOX9, NCKAP1, VAPA, GXYLT1, MAST4, SLC1A3, FOXK2, LPP, PPP1R12A, USP48, ADAMTS9, ITGA6, SNX16, KMT2A, CAMK2N1, ZC3H14, CSNK1G3, ASB3, CALB2, ITGB3, TAB2, TBC1D8B, OTUD4, ADCY1, STAG2, SYNJ2, HLX, CLASP2, ACAP2, EPC2, LCORL, CEP63, OMG, SOX4, ZNF382, GNAO1, SLC38A1, NRIP1, AVEN, YAP1, CSNK1A1, PDK4, TET1, FAM81A, DNAJC19, PHTF2, RSBN1, LGI1, MSI2, CMTM4, DENND11, MED12L, PARVA, PAG1, GPR176, RBM7, OSBPL6, MLLT6, NHERF2, EIF2B1, ADAMTS5, AP1G1, PHF24, MYBL1, XPNPEP3, ERLIN1, ORC5, KCTD8, RAPGEF2, ROR1, STYX, SIAH1, STX12, RNF125, CCNT2, ZNF714, IFT20, BNC2, XPO4, UBE2G1, PTPRD, SLC38A2, COL13A1, MEX3B, LRRC8C, SLC35F3, DNAJC13, CSNK2A1, ADAM19, NIPSNAP2, NAA50, HS3ST6, MECP2, NFATC3, CHD1, AGO3, FUBP3, GALNT7, HIPK2, ANKHD1, MXD1, CAT, ZFYVE26, FCHO2, SEC24A, PAAF1, MARCHF6, DYRK1A, MICAL1, KCTD3, MAGT1, GSK3B, PKHD1, DLST, BIVM, GRK3, PURA, DHFR, PLCB1, TRIM33, AMOTL1, MAFG, DPY19L4, DLL4, ZFX, SMCHD1, SEC23IP, DBX2, HLF, SH3D19, RHOB, ANKRD50, DDAH1, XRN1, PAPOLG, MPRIP, PYROXD1, KPNA2, IREB2, SIX1, GNPNAT1, MTHFR, MBTD1, RUNX1, SETDB2, TCF7L2, TRPS1, COL15A1, SCN8A, ELL2, RARG, LRRTM2, CHD7, PBRM1, SPOPL, RIF1, ATP2B1, PON2, THRB, SEMA3A, ADGRA3, KMT2C, MFN1, RGL1, SNAP91, RNF216, POU4F2, RTN4R, CAPRIN1, SCAI, LSAMP, RIMKLA, IFT70A, SH3TC2, R3HDM1, KIF13A, SNAI1, CPEB3, ZNF518A, BMPR2, PRRG1, LMBR1, FAABTP, FANCD2, SCN2A, SEMA3C, BDP1, RNF128, NUP50, FAM13C, CYB561, SMAD2, HS6ST3, HSDL1, PSME3, PDE7A, GCNT2, TOMM70, SP3, ARMCX2, APBB2, DUSP8, APC, TNFSF11, ZNF200, DCLK1, PPP2R5E, RAB39B, FRMPD1, ELL, UBE2K, LUC7L3, CELF2, ANGPT2, UBE2W, SLITRK3, REEP3, PRDM1, SUB1, LRCH2, VKORC1L1, BNC1, ZNF138, FIGN, WDR72, FBXO32, SLC35F5, RAB8A, CPNE8, ATXN1, SATB2, RAB22A, TLL2, SENP6, CRTAP, CDK19, UBXN2B, ATP9B, FGD6, VIM, UBN1, ABHD3, KHNYN, PPARGC1B, TOB1, SLC12A2, YPEL5, DNM1L, DSTYK, TSC22D2, ARID4A, HOXA3, PUM2, DIP2C, KIT, WWP1, BTBD10, FBXO34, RFK, ZBTB41, JPH4, PRUNE2, ZBTB39, CREBBP, ANKIB1, NUFIP2, ETNK1, ADNP, PCGF3, TMEM181, MYT1L, DCUN1D3, HS3ST1, BECN1, ATXN7, UBQLN1, ZNF81, HCFC2, TCERG1, ZNF22, ANKRA2, TMOD2, TMEM45B, RTKN2, DGKE, TBX3, LIN7C, NR3C2, ELOC, TAF4B, NCOR1, MYBL2, GPR158, RBM26, GPR180, PABPC1L2B, RNF150, LIMA1, ALCAM, C5orf24, RNF145, REV3L, ATAD2B, QKI, ATG16L1, ABL1, RIMBP2, NCKIPSD, ACVR1, CAP1, CLCN5, DYRK2, WDR26, ICA1L, IP6K3, ZNF267, SSX2IP, MOSMO, SELENOW, PCDH10, SLC6A15, TMEM167A, CHMP2B, DENND6A, GALNT1, SCYL3, LIN28B, HSPH1, APOBEC3A, LIFR, PTGFRN, NUMB, NDC1, TOR1AIP2, PTPRK, POGLUT3, NUAK1, DHX40, NDUFA10, ENDOD1, ARF4, MAPK6, DEPDC1B, NPAT, TENM1, NBEAL1, DLX5, FRMD6, UBE2V2, CLCN4, YTHDC1, CACUL1, ITPK1, DCX, MNT, CADPS, EML1, MIA3, OSBPL11, GOLM1, KLF3, DDIT4, CILK1, SLC36A1, CANX, KCTD5, LMNB1, SLC17A8, B3GNT5, CEP41, GCLM, GAN, CHST2, TOP1, CD59, PDK1, GMNC, CDC40, OVOL1, GFPT1, GRK5, LOX, RAB23, NRAS, RASGEF1B, SCN3A, HECW1, FRS2, KPNA3, SLC7A6, CPD, ZNF107, PGM1, RHOBTB3, THSD7A, FBXO45, HADHB, IL1RAPL2, TNRC6A, TASOR, MARS2, FAR1, RALBP1, EIF5A2, FZD6, SYT4, ATF2, DNAJC25-GNG10, CACHD1, GRIA2, ZDHHC21, ATG2B, USP24, USP32, REV1, ANKH, DAG1, STK35, GLDC, NRCAM, SYPL1, SESTD1, MBTPS2, DNAJC27, RARB, TMEM87A, RUNX1T1, SOX6, MTF2, ANP32E, MRTFB, SOCS6, HNRNPA3, TRPM7, KIAA0232, NEDD4L, REEP1, NFAT5, VAV3, USP25, DCAF12, BRWD1, ERI1, FNDC3A, STK26, UBE2D3, MAGI2, NAP1L1, CCDC120, PLEKHH1, DOK6, SERBP1, SEC23A, TRIM2, BAZ1A, ATG5, SRSF4, COL9A3, NFIB, ABHD2, PDSS1, CACYBP, SOX11, NCBP1, RAB11A, BCLAF1, MAP3K5, HDX, MAP3K2, CALU, PAXBP1, PSMD7, SLITRK4, LIN9, SCML1, RCOR1, SAP130, TBPL1, YTHDF3, ABCA1, ATP2B4, POU2F1, NPAS3, FBXO11, NDEL1, ERG, SRSF7, DNAJB9, BCL9, PELI1, TTPAL, QTRT2, ANKFY1, KCNA3, EXTL2, UBQLN2, AP3S1, SLC6A9, COLEC12, ZNF711, POP1, HERC3, ZNRF1, DCBLD2, UBE2I, CCNG2, INVS, AKT3, CAMSAP1, CYTH3, MZT1, ARF6, BTBD7, RGS7, SH3RF1, RNF19A, RYR3, BRD10, EED, VAT1L, SYNGR3, DDX5, LHFPL3, PCDH19, ARID5B, SMARCD2, TGFA, GAS2, PI15, AAK1, DOLPP1, CALCR, TACC1, NKX2-2, AKAP10, COXFA4, PPP3R1, ARK2C, XPO7, FLT1, PRKAB2, SIX4, TMED2, CSNK1G1, EML4, ITGB8, FAM91A1, PSIP1, DCTN4, PCNP, OSBPL3, DAZ2, LYRM2, PLS3, ARL4A, SYNRG, RUNDC3B, HUS1, TIA1, KLF10, HSPA5, THOC2, MIER1, PDS5B, UBAC1, CPEB1, ATF1, STMN1, LYN, MINPP1, CCDC117, LARP4, TARS3, ATG12, RNF44, GNG10, TMEM47, TENM3, KPNA6, GTPBP10, CREBZF, TTC33, SATB1, DENND10, UBE2D2, KIF16B, CDK12, NHS, RORA, CUL4B, NRBP1, SALL1, GLCE, FOXD1, SETD3, GNPDA1, ABHD5, MAP3K21, CAPZA1, MEOX2, PGR, CAPZA2, MCF2L, CAMK2G, TENT4B, CBFB, ZNF280D, ZBTB18, ERMP1, RASSF8, ARL8B, PCDH20, EDNRA, SLC35B4, IGF1R, MIMS2, SNX10, PIGA, IRS2, PROSER2, KATNBL1, SRSF2, ATOSA, LTN1, HAUS2, PPP1R14C, ILDR2, PRKAA1, TENT2, INTS8, PANK3, RHOBTB1, FGF2, ODF2L, CHAMP1, C9orf72, CBX2, EBF1, RAB10, RNF24, ISCU, CDC37L1, PHC3, TAB3, GCC2, EMB, DLGAP1, MON2, NIN, FZD3, GOT1, GRM3, MBOAT1, YWHAE, CHURC1, PARP16, CELF3, ESRRG, CAST, RETREG1, CCNK, ZNF521, SMARCA5, PAWR, CDC14B, CYP24A1, GATM, RUNX2, DAZ1, GABRB1, NUS1, EIF1, CISD1, MTHFD1L, SLC12A6, MAP3K4, GDF6, KXD1, GRM5, ABI3BP, FAM20B, ADAM22, LRPPRC, THAP12, MRPL30, CSF1, BRMS1L, ZNF148, WDR7, COL25A1, BAZ2B, RAPGEF4, SPAST, RABEP1, ACTR1A, SAP30, AP2B1, ZBTB11, TOMM20, NHLH2, NR2C2, JOSD1, CNOT6, CCDC97, CNKSR2, SH3BGRL2, FBXO33, SLC30A4, NF1, LCLAT1, KCTD4, DAZ3, UNC5C, ARPP19, TTC32, COL12A1, CHST1, VPS37A, SLC5A3, NEGR1, UBL3, SETD5, STOX2, DCTN5, NEMP1, AP4E1, NMT1, USP38, DORIP1, BCL2L11, KLF12, HIRA, KDM2A, PTPDC1, RAB3IP, DNAJB4, TXNDC5, ZFHX3, EFNA3, PAIP2, DAZ4, CBX5, DMXL2, HSPE1, SEMA6D, MEIS2, GNAI2, DNAJB14, GORAB, HYCC1, BCOR, BIRC6, IKZF2, LPIN2, PDK3, HERC2, ANKDD1A, CREBRF, EPHA7, CARS1, USP37, ATL2, JAG2, MBNL1, FAM13A, FXR1, RAB32, PAFAH1B2, PTPN21, ABI1, TCF7L1, GMEB2, STX3, TPK1, RAP1B, YES1, ZIC4, MTDH, SUPT3H, ELAVL2, CD2AP, PDE4D, TASP1, KITLG, GPR137C, COL1A2, DPY19L1, LPGAT1, TUBGCP3, UNG, NUDT11, SCAMP1, SAMTOR, ZC3HAV1, BRWD3, RFX6, RASAL2, SLC4A7, FAM171A1, PITX2, RANBP3L, KLHL2, FBXO22, ELK3, TSHR, RAI14, GOLGA4, CSTF3, GNA13, PGM3, ZFAND3, TRAPPC14, NEUROD6, TNFSF10, IDH1, ORC2, TRDMT1, ARFGEF3, HIF1AN, CACNB2, METTL4, BCL2L14, SBNO1, SLC41A2, MYC, PRKACB, PGP, ZBTB7A, GNPTAB, NEDD4, RBM12, HOOK3, ZNF280B, RAB4B, INO80C, GID4, PIK3AP1, ZNF24, EPB41, CDC14A, NOL4
Column: Table5.xlsx-mirDIP_30e-Gene_Symbol

Genes (1436): CUL4B, CCNE2, YTHDC1, TWF1, TRAPPC14, TAF4B, PANK3, PPP1R18, RALBP1, CALCR, RBM12, STMN1, FAM13A, MKRN3, TLL2, NUAK1, AP1G1, SAMD8, DNAJC25-GNG10, PPP2R5E, MIER3, SBNO1, TIMP3, PCNP, BCLAF1, TLK2, RNF44, PLPPR4, TRIM67, RNF24, SH3RF1, CREBRF, FHIP2A, SOCS3, GCC2, SEC62, ZNF217, COCH, NUS1, AVL9, TRIM37, PHC3, TDG, RASGEF1B, GPCPD1, TASOR, MAML1, KCNA3, ZBTB7A, ERGIC2, ATAD2B, LIN9, STX3, TEAD1, CAMSAP2, GOLGA8B, ZBTB18, KIAA0232, CIT, MAF, ATP2A2, TMEM106B, RO60, STYX, RAB22A, MIER1, STAG2, SLC35B4, THAP12, STK38L, EGR1, ANKRD13C, FKBP3, ZNF267, KMT2C, B4GALT5, ADO, FEM1C, ANP32E, RFX7, TUBGCP3, PTGFRN, CAB39, PAFAH1B2, PIP4K2B, UBE2D3, HADHB, KXD1, CPEB3, NBEAL1, BRD3, PIK3AP1, SATB2, PTP4A1, USP25, GFPT2, TTBK1, ZNF518A, CBLB, SLC38A1, TSN, TBC1D10B, TAB3, TVP23B, NMT1, KLHL15, TWNK, SSR1, OXR1, DEXI, MEAF6, MOSMO, RNF216, RRAD, PARVA, NAP1L3, CCDC120, KPNA3, ADAMTS5, NUDT11, STIM2, PRKACB, ATF2, ATP10D, CNKSR2, INO80D, COL13A1, ELL2, IRS1, LSS, PDSS1, GID4, XPO7, SNX10, TMEM170A, SLC38A7, EIF2AK1, ANKIB1, TMEFF1, RAB28, CCDC186, CCNK, GNA12, TENM3, PPP1R9A, MCTP1, NFIA, EEA1, FAM91A1, MSANTD3-TMEFF1, FRMPD1, CELF2, E2F3, CNKSR3, DAG1, NCKIPSD, ITGA6, SLC36A1, RUNX1, NAGPA, LRP8, BTBD10, CACHD1, MAN1A2, COL12A1, DLX5, MPRIP, NR3C1, PUM2, GALNT1, CCDC6, WNK3, CSF1, RARB, TARS3, FZD6, DYRK1A, SH3D19, CAND1, PSMD7, PCNX1, ZKSCAN1, GOSR1, TMED7, DNAJB4, PPP1R14C, LHFPL3, DNAJC27, TBC1D8B, FXR1, GNAI2, PTPDC1, GABPA, REEP3, PPID, MZT1, POP1, GK5, BIVM, CBX5, SNRK, SH3BGRL2, ANKRA2, PRDM1, KATNBL1, BCL11B, ZNF430, PARP16, PCMTD2, USP38, RNF145, CHD1, TAOK1, MOB1B, DNAJC13, MLXIP, STX2, PON2, SLC4A7, ABCC4, ARF4, ETS1, MBTPS2, DDIT4, RHOBTB3, GBP1, DCBLD2, EMB, SLC39A10, CILK1, RAPGEF2, SPHKAP, HOXB8, ELOC, GRK3, GTF2H1, KCTD3, PFN2, CYB561, HIVEP1, DPYSL2, BCOR, SCN9A, SLC1A3, DNAJB14, SSH2, CEP170, BNIP3L, RAB10, LRPPRC, MAP3K5, TRAK1, NAV3, ALCAM, ITGA1, LHX1, NEGR1, PRKAB2, PDS5B, NRAS, ADAMTS3, ISCU, UBN1, COL25A1, CDC14B, NSL1, SIAH1, MEIS2, HELZ, USP37, RIMBP2, GLI2, LIFR, USP32, RALA, TNKS, PAIP2, TMEM181, ABHD2, VAT1L, HDX, ZDHHC20, AGFG1, PDK3, TMEM121, CSNK1G3, NRP1, SIRT1, FAM20B, RANBP3L, MECOM, GIGYF2, VIM, JDP2, NDEL1, PAPOLA, FOXP1, TAB2, LMNB1, MARCHF4, NCOR1, ADAMTS9, NRCAM, JAG2, IREB2, CREB1, CCDC80, TNPO1, TMEM131, SNAI1, UTRN, PPTC7, GXYLT1, KLHL9, PPIL3, TCEANC2, GSK3B, PTPRK, HSPH1, UBXN2B, EPB41L4B, RAB8A, MIMS2, JARID2, ZNF200, PTPN3, NAALADL2, RPRD1A, NR6A1, ZDHHC3, TSLIG3A, TOB1, PCDH19, TOMM70, ERAP1, SLC7A6, MAP3K19, NAP1L1, KHDC4, LTN1, GAS2, DHX40, JAKMIP2, UBA6, WIPF1, TMEM178B, DESI2, RAB15, DPY19L4, RETREG1, SEMA3E, SYNJ2, PDE7A, VKORC1L1, PCDH10, CHL1, SYNPO2, LRRC17, RTN4R, CDC40, P4HA2, PBRM1, PLEKHH1, NF1, CAMSAP1, PIP4K2A, SLC25A36, DLST, NFYA, LIMA1, RGL1, ZNF138, TFDP1, KITLG, SRSF10, SH3GL3, TRIM23, MBTD1, STOX2, ARHGEF6, RSL1D1, MARS2, MOSPD2, UBQLN1, ARID5B, EIF1, CSNK1E, ANO4, HIF1AN, WDR26, CERT1, CHD7, ARMH3, KIAA1549L, CEP19, FLT1, MAP3K21, MFN1, DNAJC19, ATXN7L1, CBFB, FBXO34, CEP41, LONRF1, ADGRA3, ZFX, MEF2C, PATZ1, ARFGEF3, MTHFD2, ARFGEF1, SMCHD1, CISD1, ADRA2A, P4HA1, ZNF608, VOPP1, RNF19A, GPR158, HLX, PCDH17, TNFSF10, EFNA3, SNAP91, RHOBTB1, ORC5, FAM133A, ZBTB38, TP53INP1, MINPP1, TBL1XR1, AVEN, TRDMT1, TCERG1, THSD7A, SCAI, PDE4D, OSBPL6, ARPP19, ELAVL2, ZNF207, LRRC8D, FCHO2, FAM13B, KMT5B, STK35, ENDOD1, SAMD12, CUL5, SUZ12, LPGAT1, STXBP5, ABHD5, NRBP1, ERG, B3GNT5, DGKZ, GIGYF1, RBM26, JOSD1, DBT, SCN8A, KLF9, OTX2, CEP350, COL4A4, SEMA6D, ARID4A, ATP8A1, PSMD10, VPS37A, RIMKLA, PRUNE2, CPEB4, JPT2, CYRIA, PIGA, ATP9B, ANKRD28, UBR3, CCDC71L, BAZ2B, GALNT3, ST8SIA1, HOOK3, CMTM4, BTBD7, AMOTL2, PGM3, THOC2, FUBP3, ZNF382, TNRC6C, SETD3, PLCB1, MAP3K2, CPNE8, CACUL1, PCGF3, SCN3A, HERC3, IP6K3, NCBP1, GFPT1, SCAF11, TOMM20, KLF12, PSD3, LPP, EXTL2, GRIA4, UBL3, SASS6, CAST, ZNF714, SDAD1, NXPE3, NR2C2, TPM3, YTHDF3, MBNL1, NRG3, EED, SHOC2, SUN2, CCDC43, ITPK1, LRRC58, PPP3CA, PFKFB2, SH3PXD2A, PTPN13, BRWD3, ZNF644, PRLR, NT5E, RABGAP1L, HNRNPA3, CBX3, MFSD6, MARCHF6, GMEB2, ZFC3H1, ZIC4, PAK3, SETDB2, FAM110B, HECW1, ABL1, CFL2, CACYBP, MAGT1, ZFYVE26, KIF16B, CAP1, DNAJA2, UCP3, NEMP1, GOLGA1, TTPAL, RUBCNL, OTUD6B, SEC24A, RASAL2, ACAP2, SOCS6, RCBTB1, IL33, GNPTAB, NKX2-2, SOS1, PPP2CB, RIF1, ARK2C, ADAM9, DOK6, MARK1, NHERF2, FLRT3, CNOT6, TBC1D23, FOXK2, TENT4B, ATXN7, ATG2B, CREBBP, XPO4, ZDHHC17, SEMA3C, HOXB7, TACC1, CCDC117, GRK5, DNAJB9, UBQLN2, NIN, TRAPPC8, EPHA7, SLC35F5, CAMK2G, CREBZF, ZBTB11, TULP4, FBXL17, CHD9, ZNF22, PAXBP1, PPP1R12A, TXNDC5, EPHA4, IGF1R, EPC2, SATB1, BRMS1L, NSD2, GARRE1, PURA, ATG12, CHCHD4, GSKIP, DIP2C, PLAGL2, SRP72, RAP2B, DNMT3A, SCN1A, EAF1, NR3C2, NRARP, EIF2B1, MPP2, SOX13, JAK1, REV3L, HLF, ARL4A, SCP2, NCAM1, IGSF6, QTRT2, SNX16, PGCKA1, ESRRG, FBXO32, AGO3, XPO1, ZNRF3, DCX, ADNP, REV1, PLCL1, CUX1, R3HDM1, XRN1, AP3S1, NHLH2, PIK3R2, LGI2, BIRC6, CDKN1B, ERLIN1, RAB3IP, TSC22D2, SRSF7, EDC3, PRELID3B, RCOR1, NFAT5, TPK1, SPAST, CPEB2, CADPS, DLGAP4, PLA2G12A, SYT2, FGF5, FAR1, ITGB8, PDCL, SLC16A6, SAP130, WDFY3, NAA50, MAST4, SH2B3, ADRB1, GK, DNAJC21, CYTH1, DCTN4, STK39, DSTYK, JAZF1, ACVR1, RAB39B, HSPA5, TSFM, TTC33, BRD1, ANKRD17, XPNPEP3, UBE3C, ATP6V1C1, ELAPOR2, RAB32, GABRB1, NAA25, FGD6, TCF7L1, CUL2, NPAS3, SEC23IP, APC, RAB31, KHNYN, NR2F2, PGP, DDX3X, VANGL1, SLC5A3, TBX3, IFT20, HS2ST1, GNA13, BCL11A, LRRC8C, RNF128, MEX3B, HOOK1, SMG1, RAD21, SLC7A10, CALB2, MYC, ASH1L, ADGRL2, CSNK2A1, IKBIP, RFK, MYO5C, RORA, DENND6A, ODF2L, NEDD4L, ESCO1, FZD3, SLC35A5, ONECUT2, MAP4K4, DEPDC1B, ATP2B4, ASB3, CDC73, NUFIP1, POGLUT3, DUSP8, SPOPL, SLC38A2, ELMOD2, CAPRIN1, SLC41A2, SS18, TOR1AIP2, CYTH3, DCLK1, PGM1, CELSR3, ELK3, CDK12, PHTF2, WASL, PSIP1, MAPRE2, GRM3, PICALM, USP22, CHURC1, PCLO, IGF1, ORC2, PDCD10, GOT1, RSBN1L, LOX, AFF4, B4GALT6, UBR5, ATG5, KMT2A, TRPM7, THRB, RREB1, YOD1, SLC6A9, CLEC2D, RBMX, POU2F1, HIRA, HIPK2, TBC1D9, SCN2A, BRWD1, PHLDA1, TTPA, RHEBL1, CNPY2, ZCCHC10, SLC30A1, ABI1, ST8SIA4, YAF2, CACNB2, RBM45, VCF1, SENP6, RUNDC3B, ANKH, PROSER2, KDM2A, FBXO22, FIGN, TMCC1, TGFA, EGLN1, DOLPP1, LHX8, ZC3HAV1, GFM1, CCSER2, RUNX2, ELL, OTUD4, MTHFD1L, GATM, RGS7BP, CPD, RBBP4, FBXO33, GNPDA1, BECN1, IDH1, CDK19, CCNT2, FBXO45, ZNF107, ZCCHC2, PPARGC1A, RBFOX1, SEC22C, SLC25A33, CAPZA2, CSTF3, RNF150, KRAS, MECP2, ATG16L1, EPG5, ABI3BP, KCTD8, ANKFY1, JPH4, CAMK2N1, DDX6, TMED2, RAB23, MTDH, EIF4E3, PLS3, CALU, TCF7L2, METAP2, KLHL20, RAI14, PEX5L, ANTXR2, SLC12A6, FOXJ3, CDC37L1, AFAP1L2, MICAL1, ZNF280D, DENND11, ZBTB10, CDC14A, GAN, NPAT, MAP3K12, RAB4B, TBPL1, CADM2, NEDD4, STK26, SESTD1, ATP11C, MTF2, FOXP2, MLLT10, AKAP10, TMEM87A, MBNL3, AP4E1, LRCH2, MXD1, PNN, LMLN, TMEM45B, BCCIP, MTHFR, NYAP2, TMEM170B, CHMP2B, RNF122, DGKE, GUCY1A2, WDR36, TNRC6B, INTS8, SYT4, IL13RA1, ITSN1, RNF141, NUFIP2, KPNA6, TSHR, SLC30A4, USP45, MBNL2, RALGPS2, HUS1, KLHL5, RB1, FBXL20, APBB2, SLC35F1, LCLAT1, RSBN1, STRN, ZNF641, ZC3H14, DYRK2, CHST1, RASSF8, UBAC1, FAM81A, CHMP1B, RHOB, DDAH1, ROCK2, SSR3, CRTAP, RAVER2, ABHD3, HS6ST2, SYT14, DBX2, VCPIP1, USP47, DLG5, CFDP1, PPP1R2, EIF5A2, METTL4, LARGE1, CCDC97, NHS, ARMC1, KLHL2, MON2, KLF3, MNT, PITPNM2, TMOD2, LIMD2, SETD5, PRPF40A, IFNAR2, MAGI2, CSNK1G1, FRS2, CELF3, GPR137C, ADRA1D, ZNF24, UBE2I, RAB11A, PAG1, NDUFA10, TPR, ZBTB21, SELENOW, MAT2A, SAP30, C1S, CD2AP, CARS1, LRFN2, ATXN1, UBE2J1, WDR44, EML1, GCLM, RASA1, LIN7C, DLGAP2, SLC17A8, FGF2, ATMIN, MICOS10, VPS26B, LYN, EPB41, PRRG1, SMAP1, CA10, RGS7, ZNF521, GRB10, PDK4, CEP76, FKBP5, OSBPL8, GPR176, FOXD1, RTCB, PPARGC1B, UBN2, TBC1D15, IFT70A, GPRASP2, PAWR, WDR76, KCNK10, MAP1B, CARF, YWHAE, MAP3K4, VAV3, INVS, EDNRA, SUPT3H, UNG, RYR3, ETNK1, UBE2V2, GALNT7, CPSF6, NOL4, ADAT2, FAM227A, ANGPT2, RICTOR, OSBPL11, CEP63, EP300, AHCYL2, SMARCA5, PSME3, TRPS1, AGO1, LYRM2, SOCS1, UBE2G1, TMEM47, YPEL5, COXFA4, USP1, ADAM22, ASCC3, SOS2, ZNHIT6, CPEB1, EML4, ZFHX3, BDP1, SOX4, DNM1L, GREM1, LGI1, CHST2, HS6ST3, SUB1, COLEC12, MYT1L, DOCK7, GNG10, KCTD5, ARL6IP6, YAP1, EPAS1, CLOCK, WDR7, PAPOLG, STX16, SLC26A2, TENT5A, VAPB, NRIP1, CD59, DENND10, UBE2K, TMEM167A, ZBTB44, INIP, MED12L, USP48, CDKL2, ZCCHC24, ADAM19, PRDM10, PYROXD1, KIF13A, MLLT6, PTEN, BMPR2, GRIA2, RNF6, KLF7, ME1, USP24, ADCY1, ATL2, PITX2, YIPF6, NR4A2, MIA3, PER2, FAM13C, PHACTR2, SEPTIN7, VAPA, ANKHD1, ATP1A1, SLITRK3, RUNX1T1, MYO5A, RAPGEF4, KIT, SMAD2, HCFC2, MTAP, GTPBP10, AZIN1, RAB8B, HNRNPK, TTLL7, SYNCRIP, FRMD6, OSTM1, ARL8B, ATF1, STRIP1, GORAB, SULF2, PCGF5, CRKL, HSDL1, NFATC3, RAP2C, HTR2C, RRP15, SPEN, KLF10, ZNF148, DACH1, SLC6A15, LRRTM2, PDIK1L, EDEM3, IKZF2, KPNA2, ZFAND3, FAABTP, TIA1, PLPP6, S100PBP, AKT3, SPRED1, SLITRK4, ZBTB39, ANKDD1A, GLDC, GLCE, C1GALT1, OSBPL3, PHF24, DCUN1D3, TENM1, GNAI1, SLC7A11, DLGAP1, CAMK2D, USP6NL, CAV1, ZNF711, SYNGR3, RMDN1, TUSC3, KIAA0513, JMY, ERI1, RPAP3, FOXG1, OMG, ZMYND8, SRSF4, GRM5, KHDRBS2, CNTLN, PELI1, SHTN1, NUMB, NPTX1, BCL2L11, SEC23A, KLHL28, GOLM1, SBK1, PIK3CD, LMBR1L, MRTFB, NAPG, INO80C, MCCC2, ADAM12, GLCCI1, SPCS3, PPP3R1, KDM3A, C9orf72, MCF2L, MRPL30, NTRK2, ARHGAP26, FBXO11, CCNJL, NRXN3, SYNRG, EYA1, LSAMP, MYBL1, PAAF1, CCNG2, UBE2D2, GNAO1, PTGR2, LAMA4, ERMP1, SOX11, NTRK3, SOX9, SYPL1, ANKRD50, TOP1, SACS, CSMD3, SLC35F3, TMF1, ANKRD44, ACTR1A, HSPE1, STX12, WWP1, STXBP1, MTR, DENR, ZCCHC14, FAM171A1, NECAP1, RAP1B, TENT2, YWHAZ, ICA1L, RALB, ZBTB34, BCL6, CAPZA1, NPY2R, NLGN1, SRSF2, HMGN4, GNL3L, NCKAP1, DORIP1, ROBO1, TAX1BP1, PDK1, NUP50, RARG, YPEL2, MAPK6, CLCN5, LCORL, KCTD4, SGCB, FRZB, SRGAP3, DDX5, BRD8, PRKAA2, SCML1, SETD7, IRS2, CSNK1A1, RABEP1, CD109, UBE2W, DCTN5, CLCN4, GNPNAT1, QKI, MTX3, AP2B1, MBOAT1, AMOTL1, SEMA3A, HS3ST1, RNF125, LMBR1, TMTC2, MSR1, STAC, RAD23B, ZNRF1, GCNT2, RNF220, SP4, DHFR, ILDR2, RFX2, HOXA3, CACNB4, PTPN21, LUC7L3, SCYL3, FAM43A, ATP2B1, PTPRD, ZEB2, STAU1, TRIM33, ZNF280B, KANSL1L, DMXL2, REEP1, JADE3, LPIN2, ZNF81, SCAMP1, BRD10, GCLC, FGF7, ARID1A, SLC12A2, LRP6, NFKB1, ARMCX2, BCL9, C6orf62, MSI2, PCDH20, SMG7, YES1, SSX2IP, ARID4B, MMD, NEUROD6, MAFG, CPED1, FNDC3A, HNRNPH2, SMARCD2, GPR180, TTC32, TASP1, TAF5L, SAMTOR, PRKAA1, GALNT2, SERBP1, CAT, CCKBR, TCIM, SP3, ABRAXAS2, HAUS2, ELOVL5, UNC5C, TNRC6A, LSM14A, RAB2A, CAPN5, SSBP2, CSAD, ARF6, LCOR, BAZ1A, MACIR, AP2A1, SALL1, DCAF12, RBM7, DLL4, ERBB4, LIMCH1, COL1A2, ABCA1, PABPC1L2B, IPCEF1, DPY19L1, LARP4, NFIB, NIPSNAP2, TRIM2, ZBTB41, RAB7A, SNX18, SOX6, GJA1, PROSER1, ZDHHC21, GOLGA4, SLC6A6, ZFAND5, HLA-B, COL9A3, C5orf24, EBF1, HERC2, HDAC9, CANX, PIAS2, SH3GLB1, CLASP2, ACTC1, CHAMP1, NDC1
Column: Table5.xlsx-MIR_30e_brain_targets-AAK1

Paper: PMC12900758 (part 1 of 3)
